Paper: PMC9492672 (part 30 of 35)
Gene lists read by software from the paper's tables and supplementary files (Rummagene). Names were converted to human gene symbols, whatever the organism studied; row order is not kept.

Column: 41467_2022_33140_MOESM5_ESM.xlsx-322320_3_data_set_6842449_rh6lh-NEU_PG_m8
Caption: segregation, we identified pathways that are differentially weighted in each microglia subtype using gene module**2**  Supplementary Data 2
Genes (701): ABCC10, ABHD16A, ACAA1, ACADS, ACADVL, ACAP3, ACP2, ACRBP, ACTL6B, ACTR1B, ADAM15, ADAMTS12, ADCK5, AGAP2, AGAP3, AKR7A2, AKT1S1, AKTIP, ALG3, ALKBH6, AMDHD2, AMPD2, AMZ2, ANAPC2, ANAPC5, ANKS3, ANKZF1, AOC2, AP3B2, AP4B1, AP4M1, APBB3, APLN, APOH, ARHGAP4, ARHGEF1, ARHGEF39, ARL1, ARL16, ARRDC1, ARSA, ASB10, ASIC3, ASPSCR1, ATG2A, ATP13A1, ATP6AP1, ATP6V0B, ATP6V0D1, ATXN7L2, AUP1, B3GNT4, B4GALNT4, BAK1, BAP1, BEGAIN, BOP1, BRD4, BRD8, BRSK1, BTBD17, BTN1A1, BYSL, C15orf61, C1orf122, C1orf174, C1orf35, C6orf136, CACNB3, CAMSAP1, CARD19, CARD8, CATSPERZ, CC2D1A, CCDC120, CCDC121, CCDC134, CCDC137, CCDC167, CCDC22, CCDC24, CCDC34, CCDC78, CCER2, CCNA2, CCNL2, CDT1, CEBPG, CEBPZOS, CELF3, CELSR3, CENATAC, CEP131, CES2, CFAP276, CGGBP1, CHEK1, CHST2, CHURC1, CLDND2, CLK1, CLRN2, CMTM2, CNIH2, CNTNAP1, COA1, COA5, COG1, COLQ, COMMD9, COQ10A, CPLX1, CPSF1, CPXM1, CRABP2, CRTAP, CSAD, CTTN, CUL7, CUL9, CYB561D2, CYB5D1, D2HGDH, DALRD3, DAP, DAPK3, DCAF15, DCAKD, DDX11, DDX18, DDX25, DDX39A, DDX39B, DDX41, DDX47, DDX51, DEDD, DEF8, DELE1, DGAT1, DHPS, DHRS1, DHRS7, DHX38, DIDO1, DIPK1B, DKK4, DNAJC4, DNAL4, DOHH, DOK4, DPH5, DPP7, DUS3L, DXO, DYNC2I2, DYNLRB2, E4F1, ECI1, EEF2, EI24, EIF1AD, EIF1AX, EIF2D, EIF2S2, ENKD1, ENTREP3, EPHB6, EPN1, ERAL1, EXOC7, EXOSC7, F11, FAAH, FAHD2A, FAM162A, FAM171A2, FASTK, FBRSL1, FBXL6, FBXO17, FBXW5, FCSK, FDXACB1, FDXR, FEZ1, FGF17, FGFRL1, FLII, FLNA, FLOT1, FLT4, FMNL1, FMO4, FOXRED2, FTSJ1, FUZ, FYRD1, GAA, GALT, GATD1, GCAT, GFER, GFY, GIGYF1, GIT1, GLB1L, GM2A, GMPPA, GNB1L, GPANK1, GPR15LG, GPR162, GPS1, GPX3, GRHPR, GSTA4, GSTM2, GSTM4, GSTZ1, GTPBP3, HAS3, HAUS7, HAX1, HCCS, HDAC6, HDDC2, HDGFL2, HID1, HIF1AN, HOXA2, HOXA5, HOXA7, HOXA9, HOXC8, HOXC9, HPS4, HRH1, HSBP1L1, HSD17B14, HSDL1, HSPB7, HTR1A, HTRA2, HYI, IDUA, IER3, IER5L, IFFO1, IL12B, IL17RC, ILKAP, INA, ING1, INHA, INTS11, INTS5, IPO4, IRF3, IRF9, ISCA2, IZUMO4, JAGN1, KAT8, KATNB1, KCNAB3, KCNF1, KCNG2, KCNH3, KCNJ12, KCNS2, KCTD2, KDM6B, KHK, KIF17, KIN, KLHDC3, KLHDC9, KLHL22, KMT5C, KNDC1, KTN1, L3HYPDH, LAMTOR4, LAS1L, LDHC, LENG8, LIN37, LMF2, LMNB2, LPCAT4, LRCH4, LRFN4, LRR1, LRRC14, LRRC41, LRRC47, LSM6, LTB, LTBP4, LUC7L, LUC7L3, LY6H, MAD2L1BP, MAGIX, MAIP1, MAN2C1, MAP3K12, MAP3K6, MAST1, MBD6, MCM2, MCRS1, MCTS1, MED16, MED22, MED6, MED7, METTL23, METTL25B, METTL3, MIB1, MICAL1, MICALL2, MIIP, MKNK2, MKS1, MLF2, MMP23B, MOGS, MORN4, MPND, MPV17, MRFAP1L1, MRM3, MRPL2, MRPL38, MRPL50, MRPS25, MRPS26, MRPS5, MSANTD1, MSL1, MSLN, MTA2, MTHFSD, MUTYH, MVK, MYBBP1A, MYC, MYL9, MYO15A, MYPOP, NAGS, NAPRT, NASP, NAT9, NBR1, NCKAP5L, NDUFAF4, NECAP2, NELFA, NFE2L1, NFKBIA, NGB, NHERF2, NIT2, NLE1, NLGN3, NOL6, NOL8, NOLC1, NOP56, NOSIP, NOXO1, NPDC1, NPM3, NPRL2, NRDE2, NRN1L, NT5C, NTMT1, NUCB2, NUDT17, NXNL1, NYAP1, NYX, OGFR, OPTN, ORC1, OSBPL7, OSGIN2, P3H3, P4HTM, PAGR1, PAK4, PANX2, PARP6, PCBP4, PCGF2, PCID2, PCYT2, PDCD7, PDIA2, PDLIM7, PDXP, PET100, PEX16, PFDN1, PGAM5, PGF, PHF1, PICK1, PIDD1, PIGP, PITPNM1, PKMYT1, PKNOX1, PLAA, PLCH2, PNKP, PNLIPRP3, PNMA2, PNPLA2, PNPLA6, POLD1, POLR1F, POLR1H, POLR2C, POPDC2, PORCN, PPAN, PPM1F, PPM1N, PPOX, PPP1R16A, PPP1R35, PPP4C, PPP6R1, PPRC1, PQBP1, PRADC1, PRDM12, PRMT1, PRMT6, PROCA1, PRPF4, PRR14, PRRC2A, PRRT3, PSD, PSMC1, PSME1, PSMF1, PSMG1, PTCRA, PTGER2, PTP4A3, PTTG1, PURB, PUSL1, PYCARD, PYCR1, RAB24, RAB3A, RAB9B, RABGGTA, RAPGEFL1, RARG, RASD1, RBBP9, RBM10, RBM22, RBMX2, RBP4, RCCD1, RECQL4, RELL2, REXO2, RHBDD3, RHBDL1, RHOD, RHOT2, RIN1, RING1, RIPOR1, RNASEH2A, RNF123, RNF19B, RNF34, RPA3, RPF1, RPRML, RPS2, RPS21, RPS6KB2, RPUSD2, RRP1, RRP36, RWDD1, RWDD2B, SAP25, SAT2, SBF1, SCAF1, SCAMP3, SCAP, SCN10A, SCNM1, SCRIB, SDC1, SDE2, SDHAF4, SEC62, SF3A1, SF3B1, SFRP1, SFSWAP, SFTPC, SFXN2, SGF29, SGSM3, SGTA, SH2B1, SHISA7, SHKBP1, SIAH2, SIDT2, SIRAL2, SIRT6, SIVA1, SKA3, SKIC2, SLC22A7, SLC22A8, SLC27A3, SLC28A3, SLC2A6, SLC33A2, SLC35E2B, SLC37A4, SLC43A1, SLC48A1, SLC52A2, SLC6A13, SLFNL1, SLTM, SMPD2, SMYD5, SNF8, SNRNP70, SNU13, SNX2, SNX21, SOCS5, SON, SOX15, SPAG8, SPEF1, SPEG, SPG7, SPHK2, SPSB3, SPTY2D1, SRA1, SRC, SRP68, SRRD, SRRM2, SRSF7, SSBP4, STRC, STUB1, STX3, SUGP2, SUMO3, SUPT7L, SURF2, SUV39H1, SYMPK, SYTL1, TAF6, TAOK2, TARBP2, TAS2R1, TBC1D17, TBC1D22B, TBL3, TCEA2, TCN1, TEKT4, TEP1, TEX22, TEX26, THAP3, THOC5, THOC6, THUMPD3, TIMM17B, TIMM8A, TKFC, TM7SF2, TMA16, TMC7, TMCO6, TMEM107, TMEM11, TMEM125, TMEM132A, TMEM145, TMEM161A, TMEM225B, TMEM240, TMEM63B, TMEM72, TNFRSF6B, TNK2, TOM1, TOP3B, TOR1B, TPCN2, TRABD, TRAPPC2L, TREX1, TREX2, TRIM46, TRIP13, TRIP6, TRMT2A, TRMT6, TRMU, TRPT1, TSEN54, TSNARE1, TSPOAP1, TUBG2, TUBGCP6, TWF2, TYSND1, U2SURP, UBE2M, UBE3B, UBOX5, UCHL3, UCK1, ULK1, ULK3, URB2, USP35, USP7, UTP14A, VAMP1, VARS1, VARS2, VCP, VILL, VPS28, WAS, WDR13, WDR54, WNK2, WNT10B, XAB2, XAF1, YJU2B, ZDHHC1, ZDHHC18, ZFPL1, ZFYVE27, ZGLP1, ZMYM3, ZMYND10, ZNF155, ZNF225, ZNF276, ZNF354A, ZNF362, ZNF382, ZNF414, ZNF513, ZNF517, ZNF549, ZNF554, ZNF568, ZNF599, ZNF606, ZNF615, ZNF622, ZNF668, ZNF697, ZNF706, ZNF746, ZNF775, ZNF777, ZNF814, ZNHIT3, ZSCAN1, ZSCAN2, ZSCAN31, ZXDC, ZYX

Column: 41467_2022_33140_MOESM5_ESM.xlsx-322320_3_data_set_6842449_rh6lh-NEU_PG_m9
Caption: segregation, we identified pathways that are differentially weighted in each microglia subtype using gene module**2**  Supplementary Data 2
Genes (618): ABCA2, ABHD14A, ABRAXAS2, ABTB1, ACHE, ACKR1, ACSL3, ACSL4, ACTR8, ACVR1B, ADCK2, ADGRG1, ADH5, ADIPOR1, ADNP2, ADPRH, AFTPH, AGA, AKAP11, AMFR, ANKLE2, AP2M1, APC2, API5, APLP1, APLP2, APP, APPL1, ARHGAP5, ARL14EP, ARL4C, ARL6IP5, ARL8B, ARMCX1, ASPH, ASPHD2, ATL1, ATN1, ATP13A2, ATP1A1, ATP1B1, ATP2A2, ATP2B1, ATP2B2, ATP2B3, ATP6AP2, ATP6V0C, ATP6V1C1, ATPAF1, B3GNT2, B4GALT2, B4GALT5, B4GALT6, BBS10, BBS12, BCAP29, BCL10, BCOR, BCS1L, BICD2, BLTP1, BLZF1, BOD1L1, BRCA2, BRMS1L, BSCL2, BTD, C17orf75, C1D, C1QL3, C2CD2L, CA11, CALR, CALY, CAMK2B, CAND1, CANX, CAPRIN1, CBX5, CCDC47, CCKBR, CCPG1, CCT2, CCT6A, CCT8, CD164, CD276, CD99L2, CDADC1, CDC25A, CDC34, CDC50A, CDC5L, CEBPZ, CELSR2, CEP20, CEP72, CHGA, CHGB, CHL1, CHMP4B, CHPF, CHRM1, CHRM3, CHRNB2, CHSY1, CIRSR, CLCN4, CLNS1A, CLP1, CLPTM1, CLSTN1, CLSTN3, CLU, CMAS, CMTR2, CNIH1, CNIH4, COPB2, CPE, CPT1C, CREG1, CREG2, CRKL, CSPG5, CST6, CTNNA1, CTR9, CTSA, CTSB, CTSL, CXADR, CYB561, CYB561D1, CYB5R1, CYBA, CYFIP2, CYP1A1, DAGLB, DCK, DDA1, DDB2, DDI2, DDX46, DEGS1, DERL1, DERL2, DGAT2, DGCR2, DGUOK, DHCR24, DHCR7, DKK3, DLEU7, DNAJB9, DNAJC10, DNAJC16, DNAJC9, DORIP1, DSEL, DUSP14, DYNC1H1, DYNC1LI2, EBP, EFCAB13, EFNB1, EFR3B, EIF2A, EIF4G2, ELOVL4, ENC1, ENPP4, ENPP5, ENTPD4, EPM2AIP1, ERCC3, ERLEC1, ERP29, ESF1, ETS2, EXOC3, EXOC8, EXTL2, EXTL3, FADS3, FAIM2, FAM131A, FAM168B, FAM221A, FAM3C, FANCE, FBXL3, FBXO3, FBXO34, FBXO5, FMOD, FMR1, FUCA1, FUT9, G6PC3, GABBR1, GABRA1, GABRD, GABRG2, GAL3ST1, GCC2, GDE1, GDF11, GET1, GGT7, GLRB, GOLGB1, GOLT1B, GOSR1, GPAA1, GPBP1, GPC1, GPM6A, GPR135, GPR137, GPR22, GPR83, GPRASP1, GPRASP2, GPRASP3, GPRIN3, GRIN1, GRINA, GUCY1B1, HACD3, HACL2, HAPLN4, HAUS3, HCN3, HDAC2, HERPUD1, HIPK1, HIPK3, HIVEP2, HLF, HMCES, HNRNPAB, HNRNPH2, HNRNPM, HS1BP3, HSP90B1, HSPA13, HSPA5, HTR2A, HYOU1, ICAM5, IDI1, IFNGR1, IFT74, IGFBP4, IGSF8, IKBIP, IMMT, IRX3, IRX5, ITFG1, ITM2B, ITM2C, JOSD1, KBTBD2, KBTBD6, KBTBD7, KCNA3, KCNC1, KCNC3, KCNK12, KCNV1, KCTD5, KDELR2, KDM5A, KHDRBS1, KIAA0232, KIAA2013, KIDINS220, KIF11, KIF1A, KIF5B, KLF6, KLHL12, KLHL23, KLHL42, KLHL9, KRTCAP2, L1CAM, LAMP2, LAYN, LEPROTL1, LGI3, LHFPL4, LIG3, LIG4, LIN7C, LINGO1, LMAN1, LMAN2, LMBRD2, LMTK2, LNPK, LRFN1, LRFN3, LRP3, LRPAP1, LRRC20, LRRC24, LRRC4, LRRC4C, LRRTM2, LTN1, LYSMD3, M6PR, MAL2, MANEA, MANEAL, MAPRE3, MBOAT7, MBTPS1, MCHR1, MED4, MEX3C, MFAP3, MGARP, MIMS1, MKRN1, MLEC, MLLT1, MMD, MMGT1, MMP9, MMUT, MPHOSPH10, MPLKIP, MRPS30, MRPS6, MSMO1, MTMR6, MTMR9, NAP1L3, NCAN, NCAPH, NCEH1, NDFIP2, NEXMIF, NFYA, NMD3, NMNAT1, NPTX1, NPTXR, NPY5R, NRIP1, NRXN2, NSDHL, NSG2, NUCLEOLIN, NUDCD3, NUDT12, NUDT21, OCIAD1, OCRL, OGFOD3, OGFRL1, OLFM1, OPRL1, OS9, OTUD6B, PAIP1, PAQR7, PARP1, PARP3, PCDHAC2, PCDHGA4, PCSK1N, PCYOX1, PCYOX1L, PDGFB, PDIA6, PDIK1L, PEG3, PGBD4, PGRMC1, PHF10, PHLPP2, PIANP, PIAS3, PIGK, PIGT, PIK3IP1, PINK1, PJA2, PLD6, PLEKHA3, PLPPR3, PLXNA1, PNMA3, PNMA8C, POLN, POMGNT1, PPIL1, PPIP5K2, PPM1G, PPP1R15B, PPT1, PRDM4, PRDX4, PRPF8, PRRG3, PRSS53, PRXL2A, PSAP, PSMD6, PSME3IP1, PTH1R, PTPRN, PURG, PWP1, QPCT, QSOX2, RAB12, RABEP1, RAI1, RALA, RBM18, RCN2, REEP2, REEP5, RETREG2, RHBDD2, RIMOC1, RIOK2, RIT1, RMDN3, RNF103, RNF145, RO60, RPAP3, RRM2B, RRS1, RTN3, RTN4RL2, RXYLT1, SACS, SCAMP1, SCAMP5, SCG2, SCG3, SCG5, SCN2A, SCN2B, SCO1, SDC3, SDF2, SEC11C, SEC61A2, SEMA6B, SEMA7A, SERBP1, SERINC1, SERPING1, SERPINI1, SGCB, SGPP1, SGSH, SLC12A5, SLC22A17, SLC25A46, SLC2A8, SLC30A1, SLC32A1, SLC35E4, SLC35G2, SLC36A1, SLC39A10, SLC39A14, SLC39A3, SLC39A6, SLC39A7, SLC39A9, SLC41A1, SLC45A1, SLC60A1, SLC60A2, SLC6A15, SLC9A6, SLITRK3, SLITRK4, SMAD7, SMPDL3A, SORL1, SOSTDC1, SPARCL1, SPDL1, SPESP1, SPRYD3, SPRYD4, SPTLC1, SRPRB, SRRM1, SRRT, SSR1, SSX2IP, ST3GAL5, ST8SIA3, STARD3NL, STEAP2, STMN4, SUCLG1, SUN2, SUPT16H, SV2A, SYN1, SYNCRIP, SYNM, SYP, SYS1, SYT1, SYT11, SYT13, SYT4, SYT5, TARS1, TBC1D2B, TECR, THY1, TIGD1, TIMP2, TIPRL, TM2D1, TM2D3, TM9SF2, TM9SF3, TM9SF4, TMCO1, TMED10, TMED7, TMEM121, TMEM130, TMEM147, TMEM151B, TMEM165, TMEM176A, TMEM185B, TMEM201, TMEM205, TMEM243, TMEM25, TMEM255B, TMEM35A, TMEM43, TMEM47, TMEM50A, TMEM54, TMEM59L, TMEM9, TNFSF12, TOMM20, TOPORS, TRAM1L1, TRIB1, TRIM23, TRMT5, TSLIG2, TSPAN13, TSPAN14, TSPAN4, TSPYL4, TSR2, TTBK1, TTC33, TTYH1, TTYH3, TUSC3, TVP23C, TYRO3, UGCG, UNC50, USP14, USP33, USP8, UTP18, VCPIP1, VEGFB, WASHC5, WDR45B, WFIKKN2, WRNIP1, XK, XRCC5, XYLT2, YIF1A, YOD1, ZBED6, ZBTB14, ZBTB34, ZBTB38, ZBTB43, ZC3H11A, ZC3H7A, ZDHHC23, ZDHHC6, ZFP62, ZFTRAF1, ZHX1, ZKSCAN2, ZKSCAN8, ZNF181, ZNF267, ZNF311, ZNF483, ZNF484, ZNF558, ZNF749, ZNF770, ZSCAN20, ZSCAN9

Column: 41467_2022_33140_MOESM5_ESM.xlsx-322320_3_data_set_6842449_rh6lh-NEU_PG_m10
Caption: segregation, we identified pathways that are differentially weighted in each microglia subtype using gene module**2**  Supplementary Data 2
Genes (616): ABCC2, ABCC6, ABCG4, ABI1, ABLIM3, ACAA2, ACKR3, ACOX2, ACP3, ACSS3, ACTR3, ACVR1, ACVR1C, ACVR2A, ADAM12, ADAMTS13, ADAMTS14, ADAMTS2, ADAMTS7, ADARB1, ADD3, ADGRL3, AFF1, AFF2, AGPAT2, AGTRAP, AHCYL2, AIG1, AJM1, AK4, AKNA, ALS2, ANGPT1, ANK1, ANKDD1A, ANKRD13A, ANKRD29, ANKUB1, ANP32B, AOPEP, ARHGAP24, ARHGAP42, ARHGDIB, ARHGEF10L, ARHGEF26, ARHGEF40, ARHGEF6, ARL13B, ARMC6, ARPC1B, ARRDC4, ARSD, ARSL, ART3, ASAP3, ASGR1, ASIC5, ATF7IP2, ATL2, ATP11A, ATXN7L1, AXDND1, BAIAP2L2, BARHL1, BARHL2, BCHE, BCKDHB, BCL6, BEAN1, BHLHE22, BHLHE41, BMP1, C20orf202, C22orf23, C22orf31, C6orf132, CA10, CABP1, CACNG2, CADM3, CAMK1G, CARMIL2, CARMIL3, CAT, CCDC63, CCDC69, CCNG2, CCNJL, CD300LF, CD36, CD99, CDC25B, CDC42BPG, CDCA7, CDHR3, CDK15, CDK18, CDR2L, CDYL2, CECR2, CENPM, CERKL, CFAP299, CFAP99, CHD7, CIDEA, CLCN1, CLRN3, CLSPN, CLSTN2, CLTCL1, CMBL, CMTM4, CNGA3, CNPY1, CNTN6, CNTROB, COL23A1, COL4A5, COTL1, CRHR2, CRIM1, CRMP1, CRTAM, CRY1, CSDC2, CTBP2, CWH43, CYGB, CYP11A1, CYP1B1, CYP26B1, CYTH1, DAB2, DBH, DCHS1, DDX31, DENND3, DESI2, DIAPH3, DIP2B, DISP3, DIXDC1, DNAH11, DNAH2, DOCK10, DOCK7, DOK7, DOP1B, DPF3, DRAXIN, DRC8, DSC3, DTX1, DUOX2, DUOXA1, DUSP10, DUSP4, DUSP5, EEF2K, EFNB2, EHD1, EHD4, EIF4E3, ELP4, EML5, EN2, ENOSF1, ENPP7, ENTHD1, EPOR, ERICH2, ERLIN1, ERO1B, ERP27, ESPN, EVC, EXPH5, FABP6, FADS6, FAM107B, FAM117A, FAM124A, FAM149A, FAM162B, FAM234B, FAM78B, FAM89A, FAT2, FAXDC2, FBLIM1, FBLN2, FBXW8, FEZ2, FGD3, FGF1, FGF2, FGF20, FGF5, FIBIN, FKBP5, FNBP1, FOXO6, FRMD3, FRMD6, FRMPD3, FRMPD4, FST, FUCA2, FUT8, FYCO1, FZD7, GABRA6, GALNT16, GALNT18, GALNT2, GALNT7, GBGT1, GCHFR, GCNT1, GDNF, GJD4, GMNN, GMPS, GPC4, GPD1, GPR157, GPR176, GPR179, GPR39, GPX7, GREB1L, GRHL3, GRID1, GRID2, GRIN2C, GRP, GYS1, HAL, HIF1A, HIP1, HIPK2, HLA-DQA1, HOMER2, HPCA, HSPA1L, HSPG2, ICA1, IFFO2, IFIT1, IFT27, IGFBP3, IL16, IMPA2, INPP5J, IQSEC1, IRAK2, IRX2, ITGA2, ITGA4, ITGA5, ITPRID2, JAG1, KASH5, KCNC4, KCND2, KCND3, KCNJ6, KCNK1, KCNK3, KCNS3, KCTD6, KIAA0319, KIF19, KIF26A, KLHDC8A, KLHL3, KLRD1, KREMEN1, KRT2, KRT33A, KSR1, L1TD1, LATS2, LBX1, LCT, LDLRAP1, LEMD1, LGI2, LGR5, LGSN, LHX5, LIMA1, LINC02210-CRHR1, LIPA, LIPG, LIPH, LMO2, LONRF3, LOXL1, LRCH1, LRRC71, LRRC72, LRRC8D, LTBR, LY86, MAEL, MAMDC2, MAML2, MAML3, MAN1A1, MAN1C1, MAP3K4, MAP3K9, MAPK9, MAPKAPK2, MAT1A, MEGF10, MEGF11, MEGF6, MEIS1, MGAM2, MICAL2, MICALL1, MMP24, MMP27, MNMIP1, MOGAT1, MOV10L1, MRAP2, MTFP1, MTMR12, MTMR4, MTUS1, MXD4, MYO1C, MYO7A, MYRFL, MYT1, NALF2, NAT16, NBL1, NCAPG2, NCMAP, NDRG4, NECTIN2, NEO1, NHERF1, NHSL1, NIBAN2, NID1, NIPAL3, NISCH, NKAIN1, NMNAT3, NNAT, NOAZFP, NOPCHAP1, NOS1AP, NOS2, NOTCH1, NPR1, NRP1, NRXN1, NT5C1A, NT5DC3, NT5E, NTN1, NUAK2, NXPH1, NYNRIN, OLFML2A, OR2AG1, OR2AG2, ORAI1, OSBPL5, OSR1, P4HA3, PABPC5, PACSIN2, PAG1, PAIP2B, PAK5, PALMD, PARD3, PATJ, PAX6, PAX9, PAXIP1, PCDHB13, PCOLCE2, PCSK9, PCYT1B, PDE3B, PDZK1, PEA15, PGBD5, PHACTR3, PKP2, PKP4, PLCB4, PLCD3, PLEKHD1, PLEKHG5, PLEKHO2, PLPPR2, PLSCR1, PLXNA4, PNO1, PNPLA1, PNPLA5, POLB, POLR3G, PPARD, PPARG, PPM1B, PPM1E, PPME1, PPP1R1C, PPP1R3A, PRDM8, PRIMA1, PRKAG3, PRKCD, PROKR1, PRR35, PRUNE2, PTAR1, PTCHD1, PTPRU, PTPRZ1, PTX3, PWWP2B, RAB37, RAB3IP, RAPGEF1, RARA, RASSF8, RBP1, RCAN1, RCAN3, RETREG1, RFX2, RGL3, RGS14, RGS7BP, RHPN2, RNF122, RNF130, RPS6KA1, SACK1G, SAP30, SARDH, SCML2, SCN3B, SCNN1A, SCNN1B, SCRT2, SDSL, SEMA3D, SEMA4C, SEMA5A, SERPINA5, SFT2D2, SGO2, SH2D1A, SH3PXD2A, SH3PXD2B, SHC4, SHISA6, SHROOM1, SHROOM2, SIDT1, SIPA1L3, SKI, SKOR1, SLC16A13, SLC16A9, SLC22A15, SLC22A31, SLC25A15, SLC26A5, SLC27A2, SLC2A10, SLC35F2, SLC38A5, SLC41A2, SLC41A3, SLC47A1, SLC5A8, SLC66A1, SLC8A3, SLCO1B1, SMAD9, SMARCA1, SMPDL3B, SMPX, SNCA, SNED1, SNX30, SOAT2, SOCS2, SORCS3, SPHKAP, SPINT2, SPPL2A, SPRY1, SPTB, SREBF1, SRRM3, SSC4D, ST3GAL4, ST6GAL1, STAB1, STIM1, STON2, STRA8, STXBP4, SUCLG2, SVEP1, SVOPL, SYNDIG1, SYNE2, SYNE3, SYT10, SYT2, SYT9, TAPBPL, TBC1D4, TBC1D8, TBKBP1, TBX1, TBX19, TCTN3, TDRD5, TEAD1, TEKT5, TEKTL1, TEX48, TFAP2A, TFAP2B, TGM3, TGOLN2, THBS3, TIAM1, TK1, TLL1, TLL2, TMC3, TMC5, TMCC2, TMCO4, TMEM117, TMEM132E, TMEM164, TMEM170A, TMEM171, TMEM184A, TMIGD2, TMPRSS3, TNNT2, TNPO1, TOM1L1, TRHR, TRIM21, TRIM62, TRIM67, TRIP10, TRMT9B, TRPC7, TRPM3, TRPM7, TRPM8, TSPAN18, TTC29, TTC7B, TTYH2, TYMS, UBASH3A, UBE2U, UBL3, UROC1, USP24, UST, VANGL2, VAT1L, VCAN, VLDLR, VPS26A, VSTM1, VSTM4, VWA5A, VWCE, WASHC4, WHRN, WNK4, WNT11, XDH, XPR1, YES1, YIPF7, ZBTB18, ZBTB46, ZFPM2, ZIC2, ZIC4, ZIC5, ZNF189, ZNF215, ZNF219, ZNF385C, ZNF423, ZNF436, ZNF521, ZNRF3, ZRANB1

Column: 41467_2022_33140_MOESM5_ESM.xlsx-322320_3_data_set_6842449_rh6lh-NEU_PG_m11
Caption: segregation, we identified pathways that are differentially weighted in each microglia subtype using gene module**2**  Supplementary Data 2
Genes (517): AADACL3, ABCA13, ABCB5, ABCC11, ABCF3, ABHD4, ACCS, ACER1, ACSBG2, ADA2, ADAM32, ADGRF1, ADGRG4, ADI1, AGRN, AIM2, AK7, AK9, AKIRIN1, AKR1D1, ALLC, ANKLE1, ANKRD37, ANXA13, ANXA9, AP5Z1, ARID5B, ARL14EPL, ARMH2, ARRDC5, ARSF, ASB11, ASB15, ASB6, ASIC1, ASZ1, ATP6V0A4, ATP6V0D2, ATP6V1C2, AUNIP, AVP, B3GNT8, B4GAT1, BCKDK, BCL2L14, BEND2, BEST3, BHMT, BKGD, BRD9, BRMS1, BTBD18, BUB1, C13orf46, C16orf46, C19orf47, C1QTNF12, C5orf34, C6, C8A, C9orf153, CALR3, CAPN9, CARD18, CASQ1, CATSPERT, CAV2, CCDC152, CCDC172, CCDC40, CCN6, CCND3, CD101, CD300LG, CD83, CDC25C, CDC6, CDCP1, CDIP1, CDK10, CENPH, CENPK, CENPN, CEP164, CEP55, CFAP100, CFAP74, CFAP95, CFAP96, CHD5, CHIA, CHMP4A, CHP2, CHPF2, CHRNA9, CHRNB1, CIAO2A, CIB4, CIMIP2B, CLBA1, CLCN2, CLDN10, CLDN16, CLIC2, CLIC6, CLPB, CNBD1, CNGB3, CNP, COX7A1, CPAMD8, CPLANE2, CPVL, CR2, CREB3L4, CRLF3, CSF1R, CTF1, CTU1, CUBN, CWF19L2, CXCL17, CXorf58, CYB5R3, CYP27C1, CYP2B6, CYP4F22, CYTIP, DAO, DCAF13, DCDC1, DCLRE1B, DCST2, DCTD, DDO, DDX56, DNAH3, DNAH8, DNAI2, DNAJB13, DNAJC12, DNAJC5, DOK1, DOK3, DPH7, DPP3, DRC7, DTL, DUSP15, DZANK1, EDC4, EHD2, EHHADH, EIF3F, ELFN2, ELP5, ENAM, ENPP6, ENTPD8, EPYC, ERBB2, ESCO2, EVC2, EXD2, EXO1, F8, FAAP24, FAM167B, FAM186A, FAM194C, FAM24B, FASN, FBLN1, FCGRT, FCRL1, FER1L6, FLACC1, FOXJ1, FRMPD2, FYTTD1, GALNTL5, GALR1, GALR3, GAREM2, GATA2, GDPD4, GHDC, GINS1, GLB1L2, GLOD5, GNG5, GNPAT, GNPDA1, GPATCH3, GPR143, GRHL2, GRTP1, GRXCR2, GTF2A1L, GTF3A, GZMK, H1-2, HCK, HCRTR1, HEMGN, HKDC1, HLA-DRB5, HNF1B, HOPX, HOXB4, HROB, HSD17B2, HSF4, HSH2D, HYAL3, IDH2, IDO2, IFI27, IFI30, IFIT3, IFIT5, IKBKE, IL19, IL23R, IL9R, INKA1, INPP1, IP6K3, IQCM, IRF2BPL, ISG15, ITGA2B, ITGAD, ITGAL, ITPR3, KANSL2, KAT2A, KCNK18, KCTD19, KDELR1, KIAA0586, KIF14, KIF18A, KIF2C, KIFC1, KIFC2, KLC2, KLK8, KLRF1, KLRK1, KNL1, KNTC1, KRT83, KYNU, LAMP3, LAMTOR5, LAT, LDB1, LGALS2, LIPJ, LIX1L, LMNTD1, LNPEP, LRP10, LRP2BP, LRRC45, LRRC74A, LST1, LYSET, MAGT1, MAJIN, MANSC1, MARVELD3, MCM4, MCM6, MED11, MEIOB, MELK, METTL27, MGP, MGST1, MINPP1, MITD1, MLF1, MMP2, MMP28, MMRN2, MND1, MOB3C, MORN2, MRAP, MROH2B, MS4A15, MSRB2, MSTO1, MUS81, MXRA8, MYH14, MYH15, MYO10, MYO1F, MYO1G, MYO1H, MYO3B, MYO7B, MYOM3, MYOZ3, NAA35, NAGA, NCOA4, NCSTN, NEUROD2, NFAM1, NFE2, NKX6-1, NLRP11, NLRP3, NLRP5, NOP9, NOX1, NOXRED1, NPB, NPFF, NPM2, NPW, NR0B1, NR1H4, NR2F6, NRAP, NRK, NUBP2, NXPE4, OAS1, OOSP2, OSCAR, OSMR, OTOP2, PABPC1L, PALM3, PARPBP, PCGF1, PCK2, PDLIM4, PDZD7, PGPEP1L, PGRMC2, PIH1D1, PIH1D2, PIK3R4, PKHD1, PLA2G1B, PLA2G2D, PLAU, PLET1, PMCH, PMF1, POFUT1, POLG, POMK, POU5F1, PRICKLE3, PRKRIP1, PRLH, PROSER3, PRPH2, PRR5, PRSS56, PRTN3, PRXL2C, PTPN22, PTRH2, QSOX1, RAB34, RAB7B, RALB, RANBP17, RBFA, RBP7, RDH13, RFX6, RFX7, RGR, RHPN1, RIBC2, RIPOR3, RNF187, RPP25, RTKN, RTL10, RTN1, S100A1, SACK1F, SCEL, SCIMP, SCPEP1, SDF2L1, SDR16C5, SDR39U1, SERPINE1, SGCA, SH2D3A, SHCBP1, SHCBP1L, SIRPD, SIX1, SLC15A5, SLC16A5, SLC1A4, SLC22A1, SLC29A3, SLC34A1, SLC38A7, SLC39A5, SLC5A10, SLC5A12, SLC5A2, SLC5A5, SLC6A4, SLCO6A1, SLPI, SMAGP, SOWAHA, SOX30, SOX8, SPACA7, SPAG16, SPATA16, SPINK4, SPMAP2L, SPMIP11, SPNS3, SPR, SPSB2, SREK1IP1, SRR, SSR2, SSTR4, STARD5, STARD8, STEAP4, STKLD1, STOML3, SULT2A1, SULT2B1, SVBP, SYCE3, SYDE1, TAF9B, TAS1R1, TBXA2R, TCEAL8, TCIRG1, TDRD10, TEAD2, TEAD3, TEK, TEKT1, TEX14, TEX36, THAP8, THG1L, TICRR, TIMM50, TMCO5A, TMEM116, TMEM123, TMEM17, TMEM176B, TMEM212, TMEM220, TMEM273, TMEM39B, TMEM45A, TMEM61, TMIE, TMLHE, TNFSF11, TNFSF4, TNS2, TOR1AIP2, TPM2, TRAT1, TREM2, TRIM40, TRUB1, TSPAN12, TUBB6, UBALD2, UBE2T, UBTD1, UGT2B4, UPF2, USH2A, USP13, USP30, USP51, VAC14, VIT, VTCN1, VWA5B2, WDR18, WDR48, WFDC1, WNT8A, XKR8, YAP1, YDJC, ZBTB45, ZDHHC21, ZFAND6, ZGRF1, ZNF136, ZNF232, ZNF316, ZNF572, ZNF598, ZNF700

Column: 41467_2022_33140_MOESM5_ESM.xlsx-322320_3_data_set_6842449_rh6lh-NEU_PG_m12
Caption: segregation, we identified pathways that are differentially weighted in each microglia subtype using gene module**2**  Supplementary Data 2
Genes (557): A1CF, ABCA6, ABCB4, ABCC8, ABCC9, ABHD3, ABLIM1, ACOD1, ADAM11, ADAM19, ADAM7, ADAMTS10, ADAMTS6, ADGRA2, ADORA1, AEBP1, AFAP1L2, AFMID, AGBL2, AGK, AIFM3, AK8, ALDH1L2, ALDH8A1, ALX3, AMH, AMZ1, ANKRD18B, ANKRD35, ANKRD6, ANKRD62, ANO10, AOAH, AP2A2, APPL2, AQP3, AQP5, ARHGAP22, ARHGAP36, ARHGEF37, ARL5A, ARMC2, ART4, ASAH2, ASF1B, ATOH8, ATP10D, ATP1B2, ATP6V1B1, ATP7A, AVPR1B, BANK1, BID, BSN, C11orf97, C12orf56, C18orf54, C19orf18, CA14, CA4, CACNA1A, CACNA1I, CAMK4, CAMKK2, CAPN2, CARD9, CASR, CATSPER3, CATSPERE, CBFB, CBLB, CBLN3, CCDC138, CCDC148, CCDC158, CCDC170, CCDC57, CCDC85C, CD109, CD247, CD300A, CD46, CD8A, CDH15, CDH4, CDKL4, CDSN, CENPT, CEP89, CERCAM, CFAP141, CFAP157, CFAP210, CFAP221, CFAP251, CFAP418, CFAP53, CFAP54, CFAP58, CFAP69, CFAP70, CFAP77, CHAT, CHODL, CHRM5, CKAP2L, CLEC2L, CLIP1, CLXN, CMTM6, CMTM7, CNTN2, COL13A1, COL15A1, CORO2A, CORO2B, CPA4, CPA5, CRISPLD2, CRTC1, CTDSP1, CTSO, CYP4V2, DDC, DEF6, DHH, DISP1, DISP2, DLEC1, DLK1, DMGDH, DNAAF4, DNAH1, DNAH5, DNALI1, DNM1, DPPA4, DPT, DPYSL3, DRC1, DSC2, DSCC1, DUOX1, DYDC2, DYNAP, DYNLT5, DYTN, EAF2, ECHDC2, EFCAB10, EFHC2, EGFL6, ELN, EMCN, EN1, ENOX2, ENPP2, ENTREP2, EPB41L4B, EPB41L5, ERC1, ERCC6L2, ERICH5, ETV1, FAM124B, FAM131C, FAM227A, FANCC, FANCI, FANK1, FARP2, FBP1, FBXO16, FBXO21, FBXO25, FERMT1, FKBP14, FOXA1, FOXN3, FPGT, FYN, GABRR3, GALM, GALNT15, GALR2, GASK1A, GCK, GLCE, GLYAT, GLYATL2, GMPR, GNAI2, GNAS, GOT1L1, GPR101, GPR153, GPR155, GPRC5C, GRK7, GSE1, GTF2F2, GYG1, HAAO, HAS1, HDAC1, HDC, HECTD4, HERC5, HERC6, HEXB, HK3, HRH4, HSPB8, HTR2C, IFNLR1, IGDCC4, IGFBP5, IGSF5, IL12RB1, IL20RB, IL2RA, IL3RA, ILRUN, IMPACT, IMPG2, INHBB, IQCB1, IQGAP2, IRAK3, ITGB5, ITIH4, JAML, JCHAIN, JPH2, JPH3, KANK4, KATNAL2, KCNIP4, KCNK10, KCNK9, KCP, KCTD13, KHNYN, KIAA0513, KIF27, KIFBP, KIRREL2, KLHL33, KLK12, KMT5A, KY, LAMA1, LANCL2, LDHD, LHFPL5, LHX2, LIG1, LRGUK, LRRC49, LRRC53, LRRC69, LRRC75B, LRRIQ1, LRRIQ3, LRRIQ4, LRRK1, LYN, MAB21L3, MACROH2A2, MAOA, MARCO, MASP2, MAST2, MATN3, MBNL1, MCAM, MCPH1, MCTP2, MCU, MDGA1, MDH1B, MEDAG, MEIKIN, MFSD2B, MICU1, MINAR1, MINDY1, MINDY4, MLXIP, MORN3, MOV10, MPP4, MPZL3, MREG, MRO, MSH4, MSRA, MTCL2, MTHFD1L, MX1, MX2, MYBPC1, MYBPC2, MYO1A, N4BP2, N4BP3, NAT1, NCOR2, NDP, NDRG2, NEB, NEK10, NEK6, NEU3, NFE2L3, NFIX, NIBAN1, NINJ1, NLRP14, NMNAT2, NODAL, NOL9, NOVA1, NOX3, NPC1L1, NPFFR1, NR1I2, NRG2, NSUN7, NTF3, NTSR1, NUBPL, NUMBL, NUP62CL, NUP93, NXPE1, ODAD2, ODAD4, OIT3, OTOA, OTOG, OTOP1, OTP, OTX1, P2RX3, PACRG, PALS1, PARVB, PAX5, PAX7, PDGFD, PDK4, PERP, PGCKA1, PGM3, PGPEP1, PHLDB1, PIK3R5, PIK3R6, PIP5K1B, PITPNM3, PLA2G12B, PLA2G7, PLA2R1, PLCE1, PLEKHO1, PLK4, POLQ, POU2F2, PPARA, PPFIA4, PPIC, PPP1R37, PPP1R3B, PRKCE, PRKCZ, PRKN, PRLR, PTCH1, PTPN21, PTRH1, PUM3, RASEF, RBBP8, RBFOX3, REEP6, RELL1, REXO5, RFC1, RGS18, RGS22, RIMKLB, RIOX2, RMDN2, RNF17, RNF175, RNF207, RNF212B, RNF39, RPE65, RPH3AL, RRAGB, RRAGD, RSU1, SACK1A, SACK1E, SCARA3, SCARF1, SCARF2, SCN1B, SCTR, SCUBE2, SDCCAG8, SERP2, SFRP5, SGPP2, SHF, SHISAL2A, SIX3, SIX4, SLC10A4, SLC12A3, SLC13A1, SLC16A12, SLC17A1, SLC17A3, SLC17A7, SLC18A1, SLC18A2, SLC19A1, SLC22A5, SLC23A3, SLC25A13, SLC25A43, SLC26A11, SLC26A7, SLC29A4, SLC39A4, SLC43A3, SLC4A2, SLC4A4, SLC4A5, SLC4A9, SLC5A7, SLC67A2, SLC7A9, SLC9A1, SLCO4A1, SMC5, SNAI2, SNRK, SNX33, SOCS7, SPATA18, SPATA6, SPATA6L, SPATC1, SPEF2, SPINT1, SPMIP6, SPRY4, SRGN, SSPN, ST3GAL2, STAT5A, STAT5B, STK10, STK33, STN1, STS, SUSD6, SYCP2L, SYDE2, SYNE1, SYNE4, SYNGR1, SYTL4, TACR3, TAP1, TBX3, TDRD6, TDRP, TEKT3, TEKTIP1, TERB1, TERT, TESK2, TFAP2E, TFEB, THAP11, TLNRD1, TMC4, TMEM120A, TMEM182, TMEM184B, TMEM210, TMEM232, TMEM26, TMEM35B, TMEM37, TMEM44, TMEM51, TMEM63C, TMOD1, TNFRSF25, TNFRSF8, TOE1, TPH1, TPH2, TRAF3, TRAIP, TRAK1, TRAPPC12, TRAPPC6A, TRH, TRIM7, TSGA10, TSHR, TSPEAR, TTC39A, TTC7A, TTK, TUFT1, TXNIP, TXNRD1, UBTD2, UCK2, USP3, VOPP1, VPS45, VSIG10, VSIG10L, VSTM5, VWA3A, VWA5B1, WARS2, WDR35, WFIKKN1, WIPI1, WNT4, WSCD2, WWC3, XKR5, ZBTB1, ZBTB16, ZC3HAV1, ZDHHC22, ZDHHC7, ZFAND4, ZFYVE21, ZMIZ1, ZNF415, ZNF43, ZNF454, ZNF487, ZPBP, ZSCAN23

Column: 41467_2022_33140_MOESM5_ESM.xlsx-322320_3_data_set_6842449_rh6lh-NEU_PG_m13
Caption: segregation, we identified pathways that are differentially weighted in each microglia subtype using gene module**2**  Supplementary Data 2
Genes (448): A3GALT2, A4GNT, AADAC, AAMDC, AASDHPPT, ABCG5, ABHD1, ABITRAM, ACAT1, ACOT8, ACSM3, ACTA2, ACTG2, ADA, ADGB, AGBL3, AGBL5, AKAP14, AKR1B10, ALOX12, AMELX, ANGPTL1, ANGPTL2, ANGPTL3, ANGPTL6, APOBEC2, AQP11, ARHGAP8, ARHGEF5, ARSH, ASB16, ASB17, ASPM, ASTE1, ATAD5, ATP10B, ATP13A5, ATP2A3, ATP2C2, ATP4A, ATP7B, AURKA, B3GALT9, BAG3, BAZ1A, BCL2A1, BDH2, BNC1, BOLL, C11orf65, C17orf78, C1orf141, C20orf144, C22orf15, C2orf78, C3orf49, C9, C9orf57, CA12, CACNA2D4, CALHM1, CALML4, CAPN3, CARD11, CASP8, CCDC179, CCDC192, CCDC27, CCDC38, CCDC73, CCDC80, CCDC81, CCN5, CCNE2, CD200R1, CD27, CD37, CD80, CD96, CDHR2, CDKN3, CEACAM20, CEACAM8, CENPE, CEP76, CFAP184, CFAP97D1, CGA, CHST13, CLEC20A, CLEC6A, CLHC1, CNMD, CNTD1, CNTFR, COL11A1, COL6A6, CPA6, CPB2, CPT2, CRB3, CRISP3, CTHRC1, CTNNA3, CYB5D2, CYP3A4, DCDC2B, DCLRE1C, DDX20, DEK, DKKL1, DNAAF8, DNAI1, DNAJC2, DOLPP1, DRC2, DRC3, DRD4, DUSP16, DYDC1, E2F5, ECT2L, EIF2AK4, ELK3, ENKUR, ENO4, ENTPD1, ESR1, ESR2, ETFBKMT, FAAH2, FAM186B, FAM227B, FAM81B, FBP2, FCHSD1, FCRLA, FER1L5, FERMT3, FGF7, FILIP1L, FKBP11, FLVCR2, FMO5, FNDC8, FSD2, FTSJ3, FZR1, G6PC1, GABRQ, GABRR1, GARIN6, GAS2L2, GFRAL, GIPR, GJA9, GKAP1, GLIPR1L1, GLIPR1L2, GLS2, GNAT2, GPATCH4, GPR61, GPR87, GPX2, GRM6, GSS, GUCY2C, GUCY2D, GUCY2F, HACD4, HADHB, HAT1, HEATR9, HIGD1B, HIPK4, HOGA1, HS3ST6, HSD11B1, HSD11B2, HSD3B7, HTR2B, HVCN1, IGF2BP3, IGSF22, IGSF6, IHO1, IKZF3, IL15RA, IMPG1, INSRR, IQCK, ISL1, ITGA11, ITGB4, ITIH2, JHY, KCNJ13, KCNQ1, KDELR3, KIF20A, KLB, KLHL6, KLK11, KLK4, KLK5, KLK6, KREMEN2, KRI1, KRT10, KRT12, KRT20, KRT23, KRT39, KRT75, KRT82, KRT84, KRT85, LDHAL6A, LHX4, LIPE, LMOD2, LMOD3, LRRC19, LRRC31, LRRC34, LRRC9, LRRD1, LRTM1, MANSC4, MAP3K15, MASTL, MCMDC2, MED1, MEIOC, METTL21A, MGAM, MKRN2OS, MLPH, MPEG1, MPL, MROH9, MRPL19, MRPS35, MSMP, MST1R, MTMR8, MYH6, MYLK, MYOT, MYOZ2, NAALAD2, NAPSA, NCAPD3, NCAPG, NCBP2, NEMP2, NIBAN3, NIPAL1, NKX2-8, NQO2, NTRK1, NUBP1, NUDT15, NUP210L, NUSAP1, NUTM1, OPRM1, OTC, OVOL3, PARD6G, PDC, PDCD1LG2, PDE6C, PDZD9, PHF19, PHKA1, PIN4, PITX2, PJVK, PKD1L3, PKD2L2, PLA2G10, PLCD1, PLCZ1, POC1A, POF1B, POLE2, POLR1E, POP5, PP2D1, PPP2R3A, PPP2R3C, PRC1, PRKD2, PROX2, PRR11, PRSS48, PRSS54, PRX, PSMA8, PSMG4, PTGR1, RAB40C, RAPH1, RARRES1, RASA1, RBM44, RBM4B, REDIC1, RFLNA, RGS13, RIBC1, RLBP1, RNF121, RNF213, RNF32, SAV1, SAYSD1, SBSPON, SCAND3, SCN11A, SCUBE3, SERPINA10, SERPIND1, SERPINE3, SH2D1B, SHLD2, SHOC1, SIGLEC15, SIM2, SIX6, SLC10A1, SLC16A4, SLC1A7, SLC22A10, SLC22A4, SLC24A5, SLC25A31, SLC28A1, SLC28A2, SLC2A2, SLC30A8, SLC3A1, SLC47A2, SLC51A, SLC66A3, SLC9B1, SLIRP, SMLR1, SMTNL1, SNAI3, SNAP47, SNX31, SPA17, SPATA21, SPATA32, SPATA9, SPG21, SPI1, SPTBN5, SPTLC3, SRSF12, STAB2, STAP1, STAT4, STK32C, STMND1, STMP1, STPG2, SYCP2, SYNC, TAC4, TACR2, TAF5, TC2N, TCF7, TEX10, TEX11, TEX50, TEX55, TFEC, TGFB1, THBS1, TIMP3, TIMP4, TJP3, TLDC2, TLE6, TLR3, TM4SF20, TM6SF1, TMBIM1, TMEM184C, TMEM204, TMEM213, TMPRSS11A, TMPRSS15, TMPRSS9, TP53TG5, TPGS2, TPMT, TRAF3IP2, TRAF3IP3, TREH, TRIM45, TRIM63, TRMT10B, TRNT1, TSTD3P, TTC23L, TTC4, TUBB1, TXNDC8, UBE2E1, UBE3A, UPK1B, UQCC5, USP44, USP49, VEGFA, VEPH1, VMAC, VPS13A, VSX2, WDR87, WDR88, WDR93, WNT2B, WT1, ZC3H12B, ZC3H8, ZCCHC17, ZCWPW2, ZDHHC15, ZFP30, ZMYND12, ZNF132, ZNF235, ZNF416, ZNF433, ZNF586, ZNF662, ZNF718, ZNF81, ZNF836, ZSCAN30, ZYG11A
